Paper: PMC12140383 (part 1 of 2)
Source: Rummagene, which extracts columns of genes from supplementary tables. Genes are given as human symbols even where the study used another organism, and not in the table's order.

Column: ADVS-12-2415205-s001.xlsx-Table_S3-Unnamed_1
Genes (1078): HIPK3 ZNF148 MYL12B RBM47 STXBP5 PICALM RB1CC1 FGD3 IFIT1 TYMP CREBRF LMNB1 SNAP23 IL16 NQO2 MT-ND4L PSAP GPSM3 PLEK PRELID1 CR1 ACTR2 ATP6V0D1 PHIP S100A11 FAR1 UBE2D1 MT-CO3 GPCPD1 FNIP1 SP100 SRPK2 DENND5A RPS24 MDM2 IKBIP CALM3 MORF4L1 RASSF3 CD55 RPL23 SON ATP2B1 JAML USP15 FLI1 ZFYVE16 FAM120A CYLD RP2 CDC42EP3 OSBPL8 SUSD6 TMX4 PGD SIRPB1 ATP5MJ SELPLG ZYX MACROH2A1 PPP3CA ZNF281 FCGR2A GNG5 MAPK14 TSEN34 VPS4B LSP1 RHOA KDM4B XAF1 RTN3 SORL1 CTBP2 PET100 ZNF217 STX11 HCK IGSF6 PRMT2IP CD302 H2AC6 S1PR4 IRAK3 SDCBP MSL1 TNRC6B PFN1 WDR1 CDA PCF11 DYNC1LI1 UBE2J1 NINJ1 ARGLU1 RNF13 FMNL1 FPR2 ENTPD1 LILRB2 RPS27 CHST11 PARP14 CCDC71L CCNL1 MCL1 ZDHHC18 TMBIM4 EGLN1 ARRB2 ALOX5 ITM2B PDE4B CAPZB MEFV MAP2K3 KDM2A CSF2RB SELL LRG1 MX2 STK17A RPS15A CDKN1B ELF1 IFNAR1 TCF25 RAB2A SLC8A1 YWHAZ TAB2 TMSB4X PRPF38B SNX3 S100A12 TMOD3 CXCR2 GCA RPS29 SKAP2 BLOC1S1 GPR27 TMA7 SHOC2 PXN ATP5F1E RESF1 FKBP5 GNG10 RSAD2 TDP2 PLSCR1 ARPC5 PTGS2 MT-CYB S100A8 PIP4P2 SH3BGRL CTSC MYO1F YTHDC1 LPCAT2 CD63 PHF3 CNPY3 FOXP1 CAP1 HLA-C GPBP1 DICER1 PSME1 JAK1 SERPINB1 APAF1 EEF1A1 CLEC2B SSU72 UBXN2B NABP1 SRGN GIMAP4 GMFG NOTCH1 TMEM123 TRANK1 TNFRSF10C GPR155 WNK1 GNA13 PIK3CG MT-ATP6 NDUFA1 RNF19B STEAP4 LRRK2 TPT1 RPL34 IL1R2 MAP1LC3B CAST RPS27A TLR2 ZNF207 LYZ ALPK1 RNF141 IRS2 SLC6A6 IFITM2 EVI2A HSDL2 PHC2 KLF3 NHSL2 BACH1 NAMPT CYTH1 BPTF RPS28 MEGF9 SETX GTF2I FOS NUB1 ARPC2 RIGI HNRNPH3 COTL1 MYADM PPP4R2 ADAM10 STK4 ARHGAP9 ANKRD12 TPM3 IFIT3 MYL6 ORAI2 C16orf54 PLK3 RNASEK N4BP1 ARF1 MMP25 LCP1 SLC15A4 MBNL1 ITGB2 NFKBIZ OGA IL17RA MOB1A KIF5B TUBA1B CELF2 SAMD9 JUNB FKBP1A KMT2C LAMP2 RBPJ BTG1 DOCK5 TAOK3 ATP6V1G1 CSRNP1 PAK2 ATP11B CCNY ZC3HAV1 RBM39 APBB1IP PLXDC2 SPEN B2M NFE2 GNAS ICAM3 C5AR1 STAT5B IPMK CFD CACUL1 AHCTF1 PCBP2 ITSN2 TRIM8 NFAM1 CHCHD2 EMP3 HLA-F TLR8 SEC62 CDC42SE1 ZNFX1 PTMA NCF2 DUSP1 SF3B1 GNB4 OSTF1 ARHGAP45 SH3GLB1 TRIB1 LILRA2 ARHGDIB MAPK1 PLAUR MSRB1 SELENOK APMAP CHI3L1 TUBA1A WIPF1 PPT1 STX7 RAB8B CHD2 IFRD1 PPP1R12A CLIP1 PSMB3 GNG2 SLC43A2 IFNGR2 NIN NDUFB3 HIF1A LRRC25 ARHGAP30 YPEL5 TYROBP UQCR11 QPCT RHOG CHMP5 PHF21A USP10 VAPA GRB2 FAU CST7 QKI DOCK2 USP32 DENND10 TXN IL1B CNN2 FFAR2 HLA-E ADAR KIF1B LAMP1 MAP3K1 RAB7A AP5B1 UBR2 CLIC1 PAK1 NPEPPS SEL1L PJA2 MT-CO2 USP9X DMXL2 XPO6 FTL IL4R CXCR1 IRF2 AGTPBP1 DENND3 DTX3L CPQ ARID3A IFI44L HSPA1A TOPORS DHRS7 DNAJA1 CPD TNFSF13B CDKN2D TBC1D1 APOBEC3A HSH2D RBP7 NOTCH2 RPLP1 SRPK1 MARK2 RBMS1 KCNJ2 GK ZBED11 STX16 SCAF11 RAC1 TREM1 WBP2 CARD8 MT2A RC3H1 BIN2 SOCS3 ZNF106 SLC11A1 RSRP1 TRIM56 ATP6V1A ATF6 BAZ2A TAPBP SNRK BST1 RIPOR2 H2AZ1 LYN ERGIC1 LAMTOR5 LRRFIP1 LST1 CDV3 MT-ND1 TAGLN2 CXCL8 CYTIP SGK1 ACTN4 HSPA6 ADGRE5 PABPC1 ASAP1 CHMP3 FRAT1 FCGR3B RPS14 VSIR B4GALT5 CXCL1 PKN2 ALPL S100A6 AMD1 MGAM IFI16 PDLIM7 ANKRD13A PYGL TKT CARD16 IL1RAP RARA GBP5 SMG1 EIF4G2 BTG2 ANXA3 MOB3A ISG20 CHD1 HCLS1 ACAP2 RAB27A PPP1R12B NT5C3A IFITM1 P2RY13 ARHGAP25 FLOT1 RNF149 PIGX HMGN2 MARK3 BEST1 UBALD2 C18orf32 RAP1A BCLAF1 ARID4B CRISPLD2 PBX2 RPL17 NSD3 ANKRD11 HYCC2 UBC CCNI ABHD5 STK17B LITAF NAGK RAB10 HLA-A STXBP2 HMGB2 SRSF5 ADD3 ACOX1 BRI3 PTP4A2 TLN1 XRN2 CD93 TECPR2 AKAP13 GBP2 R3HDM4 CCDC186 RBL2 UBL5 ZFP36 PTTG1IP IVNS1ABP PNISR STK10 MX1 TGFB1 HERC5 TRAPPC5 JUND CEP63 APOL6 PAPOLA DDX6 LAMTOR4 YIPF4 WSB1 NIPBL HNRNPA2B1 CXCR4 LBR CYSTM1 ATP6V0B FCN1 PLP2 RPL28 FAM107B SNX18 CMTM2 TAP1 ELF2 NPL APOBR LILRA5 RAC2 AGO4 DUSP6 PPM1F ACTG1 TMEM154 ACSL1 LCP2 TMEM59 PPP1R3B IRF1 SRRM2 PADI2 RTF1 HCAR3 ST8SIA4 PECAM1 NCF1 OAS3 NCOA1 SERPINA1 PAG1 CAT EIF5 WDR26 SEC14L1 DPYD CD14 GLRX FKBP8 TLR4 PCNX1 CEBPD MARF1 KIAA0232 ATM USP4 GNAQ TPR DEK CDC42 SOS2 FPR1 BNIP2 MTPN CD58 RXRA GLUL ACSL4 FLOT2 SIRPA MKRN1 PSMA7 SH3BGRL3 ATP6V1B2 JMJD1C CORO1A MED13L ATG16L2 CMIP SLC2A3 RAF1 CMTM6 ISG15 TUBA4A E2F3 GPR65 TLR1 SNX6 ATRX UBE2B RPL21 VAMP2 IL10RB STAT1 RAB3D HRH2 CIRSR RPL41 RAB21 SH3BP2 NADK ALOX5AP IL2RG TBXAS1 LILRB3 HNRNPU ABTB1 RASSF5 GBP1 IQSEC1 BCL6 SP1 SHISA5 CSDE1 PARP9 TAOK1 STAT3 ATP6V0C TLE3 CHMP2A KLF2 IGF2R MSN RPL37 ARID1A TUT7 PTPN12 TSPO SECTM1 OAZ1 MAP4K4 CD37 GRN H3-3B TBL1X LY96 PSMB8 S100A9 CD44 CALM1 NUP50 EIF2AK2 BCL2A1 CSTA SENP6 F5 NUP214 PSMB9 PPP2R5A ANP32A SH3KBP1 IGF1R RNASET2 ABHD2 FUS RNF24 EPB41 IFIT5 EVI2B DAPP1 PNRC1 RAB11FIP1 DOCK8 S100P DBNL MOSPD2 PREX1 ANKRD13D RNF213 HELZ2 LYSMD2 LPGAT1 PIAS1 ADAM8 TRIR NRBF2 CKAP4 TMEM71 RNF10 CTSS LYST MIDN RNF130 TET2 OGFRL1 TRIM38 DCP2 MT-CO1 ATP6V0E1 PLBD1 CYBA RNF145 WDFY3 MTHFS SIPA1 MDM4 KIDINS220 SP3 PPP1CB ARPC4 FYB1 KLF7 NFIL3 BAZ2B RAB18 WDR82 BASP1 MARCKS TAGAP STAG2 LAT2 OAZ2 MT-ND5 HNRNPC NR3C1 EHBP1L1 SPI1 NUFIP2 EP300 SUB1 TXNIP UBE2R2 SVIL NMI RFLNB CEBPB CLEC4E RPL27A RPL36AL PLEKHO1 RPS25 EIF4E3 SMCHD1 TNIP1 G0S2 FCGR3A RHOQ FRAT2 INKA2 APLP2 IQGAP1 SPATA13 PACSIN2 PPP4R1 TZMP1 SLC40A1 DDX3X IFI6 ARLN TNFRSF1A GRK2 PAIP2 FCER1G REPS2 PADI4 VASP GAPDH CLEC7A PELI1 IER2 RAD21 KDM6B KDM5A SPAG9 TLR6 CSK H3-3A MYL12A ZEB2 PGK1 COX6B1 BOD1L1 FGR UBE2D3 UBN1 MT-ND2 ADGRG3 PYCARD FAM8A1 RPS6KA1 IMPDH1 NAIP NBEAL2 CASP1 IL13RA1 CCR1 THEMIS2 ACTR3 TNFAIP6 ARRDC3 ACTB SEPTIN7 ZCCHC2 SULT1B1 CSTB RILPL2 TNFSF10 PLXNC1 LAPTM5 RAB31 MMP9 ROCK1 KAT6A S100A4 YWHAB FOSL2 EHD1 RBM25 MKNK2 AIF1 FOXO3 ELOB HLA-B NUMB CCPG1 CD53 KRAS BLTP1 ACTN1 RPS6KA3 CTBS PTK2B PRR13 ELOVL5 MME IRF9 TMSB10 HMGB1 ZNF292 SPOPL FGL2 KATNBL1 TPM4 TALDO1 MAP3K2 ADGRE2 PTPRE NCF4 SARAF STK40 HSD17B11 FBXL5 RPS9 MYH9 TIMP2 WASF2 PCMTD1 RICTOR INPP5D RERE HEBP2 PTBP3 CCNDBP1 GLIPR2 TACC1 PRKAR1A RTF2 KMT2E ECE1 YY1 KCNJ15 DDX60L CYP4F3 DOCK11 CPEB4 KLF6 LTB SAMD9L MT-ND4 JAK3 HIP1 MT-ND3 IFIH1 PTPRJ PROK2 PTAFR DRAP1 EMB RAP1B SNX10 ARPC1B AQP9 APC TANK HACD4 CKLF LIMD2 BNIP3L DGAT2 VIM SAMHD1 CHST15 RYBP IDS MAP3K3 DNAJB6 MXD1 BID RGS2 BAZ1A DDX5 RPL39 SRP14 JARID2 TNFAIP2 C6orf62 RPL30 NIBAN1 ARPC3 MBD2 ATG3 EIF1 SLC16A3 LRP10 DYNLT1 STAT6 TMEM50A CFL1 TGFBR2 DNAJC3 DOK3 VMP1 RGS18 SERF2 SQSTM1 SMAP2 KPNB1 IL6R MSL3 SOD2 SP110 CREBBP PRDX5 YPEL3 TLE4 MBP NAPA SF1 CEP19 DIAPH1 SNX27 GNAI3 NARF TNFRSF1B SLC44A2 NACA SYNE1 METTL9 MCTP2 PRKCB CYRIB MBOAT7 SERINC3 TSC22D3 GLIPR1 SLA ITGAX ERBIN VNN2 NDEL1 PPP1R15A FTH1 LPIN2 IFITM3 PRKCD CDC42SE2 STAT2 SYNE2 RALBP1 NCOA4 RAB5C NFKBIA PPP1R18 ZNF467 SCLT1 FAM53C PPP2R5C GLT1D1 HECA SAT1 USP3 ANPEP ASAH1 CAPZA1 CSF2RA IL1RN IFI30 SSH2 NFE2L2 ADGRE3 PTEN CYTH4 CALM2 ANXA11 TMCC3 ATP5MG PRRC2C GNB1 CHURC1 PGGHG RAB5IF IKZF1 SYK EEF1D CBL ZFP36L2 COX5B RGS19 TRIM22 DDX17 ARHGAP26 MNDA KRT23 CAMK1D CREB1 CSNK1A1 TAF7 KDM7A DYSF MYD88 DYRK1A PIK3AP1 CLTC CASP8 LIMK2 BCL3 PDCD4 CSF3R CLEC12A IFNGR1 STX3 CPPED1 XRN1 CTSD RALB CREB5 SLK SLC25A37 GNB2 EFHD2 CFLAR IFIT2 ITGAM NLRP12 CAB39 CD46 PRKDC PTPRC TGOLN2 SLC12A6 PIK3CD

Column: ADVS-12-2415205-s001.xlsx-Table_S4-Table_S4_Top_20_DEGs_of_MI_RI_versus_control
Genes (39): IFITM3 VAPA MX1 ACSL1 IFIT1 SYNE2 HERC5 IFIT2 PARP14 MMP9 NAIP CFD XAF1 CD177 H2AC19 SLC11A1 IFITM1 G0S2 MT2A MCTP2 IFIT3 RSAD2 GBP1 APOL6 IFI6 GBP5 ISG15 MYADM ISG20 CHI3L1 IFI44L SPTBN1 SKAP2 SYNE1 CR1 SH3BGRL IRAK3 EMB LTA4H

Column: ADVS-12-2415205-s001.xlsx-Table_S5-Table_S5_Lists_of_genes_used_to_calculate_neutrophil_scores
Genes (50): FTL FXYD5 SLC7A11 BTG1 IFITM1 TMCC1 CYP4F2 IFI27 STK17B CLEC4E S100A11 HACD4 GDA CEBPB ANXA2 JAML CXCL3 CCR1 RDH12 DUSP19 CCL7 SELL SLPI CSTA JUNB FCGR3A YPEL3 MSRB1 FPR1 IL36G GRINA CD300LD S100A6 MXD1 SELPLG SAT1 IL1B CXCR2 CLEC4D TIMP2 MAP1LC3B FTH1 CTSD MMP8 ARG2 MMP9 SLC16A3 ASPRV1 RETN PRR13

Column: ADVS-12-2415205-s001.xlsx-Table_S5-Unnamed_1
Genes (6): ITGAM ICAM1 ITGA4 PTPRC TLR4 CXCR4

Column: ADVS-12-2415205-s001.xlsx-Table_S5-Unnamed_2
Genes (7): CYBA CAMP NCF1 CYBB LCN2 NCF4 LTF

Column: ADVS-12-2415205-s001.xlsx-Table_S5-Unnamed_3
Genes (5): MMP9 SLC11A1 MMP8 CEACAM1 ITGAM

Column: ADVS-12-2415205-s001.xlsx-Table_S5-Unnamed_4
Genes (14): STXBP4 FPR1 CR1L CD93 SCAMP1 CYBB SLC11A2 ITGAM FUT4 CD63 MMP25 VAMP2 CR2 MME

Column: ADVS-12-2415205-s001.xlsx-Table_S5-Unnamed_5
Genes (14): S100A9 DYSF ACTB S100A12 CAT PADI4 TKT MYH9 ACTN1 LCP1 CRISPLD2 ACTG1 S100A8 LYZ

Column: ADVS-12-2415205-s001.xlsx-Table_S5-Unnamed_6
Genes (37): RHOBTB2 ARHGAP12 GULP1 FCER1G ELMO1 ARHGAP25 CDC42 MSR1 BECN1 XKR9 FCGR1A XKR7 MYH9 SIRPA VAMP7 XKR6 TREM2 RHOBTB1 ADGRB1 BIN2 IGLL1 ABCA1 GSN ITGB2 AIF1 ITGAM XKR4 MFGE8 SH3BP1 RAC1 THBS1 CLCN3 MARCO RAC3 MEGF10 TREML4 XKR8

Column: ADVS-12-2415205-s001.xlsx-Table_S5-Unnamed_7
Genes (60): CCL1 CXADR PREX1 CCL7 S100A9 LGALS3 CCL26 TREM1 CXCL5 CXCR2 S100A8 CXCL9 CCL4 ITGA1 CCL17 C5AR1 CXCL10 CX3CL1 IL1RN CCL2 PDE4D CXCR1 CCL11 CCL25 CCL3 ITGA9 CCL20 IL17B CCL24 CCL22 CXCL3 CXCL2 PLA2G1B CCL5 ITGAM PDE4B IL1B SLC37A4 VAV1 NCKAP1L TGFB2 CSF3R GBF1 SPP1 CXCL13 SYK XCL1 CCL19 CXCL1 EDN3 CKLF PF4 FCER1G VAV3 ITGB2 IL38 IFNG CCL8 PPBP PRKCA

Column: ADVS-12-2415205-s001.xlsx-Table_S5-Unnamed_8
Genes (18): STX11 ABR PRAM1 BCR CEACAM8 PTAFR FCER1G VAMP7 CD177 ITGAM MYO1F ANXA3 ITGB2 SYK DNASE1L3 TYROBP PRTN3 DNASE1

Column: ADVS-12-2415205-s001.xlsx-Table_S5-Unnamed_9
Genes (7): NCF2 RAC1 CYBB NCF1 CYBA NCF4 RAC2

Column: ADVS-12-2415205-s001.xlsx-Table_S5-Unnamed_10
Genes (16): PIGQ PFKL ENO1 PKLR HK1 PGAM2 HK2 HKDC1 TPI1 PGK1 ALDOA PFKM PKM ENO2 GAPDH PGAM1

Column: ADVS-12-2415205-s001.xlsx-Table_S8-Table_S8_TF_target_genes_enrichment_annotiation
Genes (38): NFKB2 TF IRF7 CHD2 NFE2L2 EGR1 FOS CEBPA JUNB STAT1 CEBPD SP3 JUND BACH1 CUX1 ETV7 EP300 FOSB NR3C1 TFDP1 IRF9 RAD21 KLF6 CEBPB NFIL3 NFE2 SPI1 ELF1 STAT3 IKZF1 STAT6 ARID3A STAT2 MEF2A FOXO3 IRF1 MXD1 RBPJ

Column: ADVS-12-2415205-s001.xlsx-Table_S8-Unnamed_1
Genes (2025): UBA1 WDR82 LYST NUMB HHEX GNA13 USP9X WSB2 MIDN RASGRP4 MYADM ASXL2 TLN1 EIF3H PLEKHF2 LMO2 MEPCE IRF7 WIPF1 AKT1 C16orf54 TNFAIP3 MMP25 TFEB SERTAD3 ITPRIP SH3BP5L LY96 DICER1 RAB31 ADAM8 ZFP36L2 YTHDF3 FBXL5 SH3KBP1 RASGRP2 SNX27 OTUD1 S100A8 GPR65 CLTC GPR155 RFFL ZRANB1 ICAM1 CCM2 ATXN1 HIPK3 LMTK2 CFP APAF1 TXNRD1 SELPLG LTAP1 RBM22 TPR XRN1 STAU1 SAFB CDK19 RGS18 PAG1 PHF12 PHF23 CD48 FLII IFI44L IP6K1 TMEM167A MME USP8 CD53 POLB USP34 ARPP19 ACTB TTC1 BAZ2A UNC93B1 SYNRG KLF10 MYH9 ETV7 ZNF646 MAP3K5 HERC6 TAP1 BMAL1 EGR1 RPL31 LACTB LMNB1 GABARAPL2 HEBP2 SPSB3 SCYL1 MKNK2 PSMA6 GPR132 SBF2 GRAMD1A RPLP2 STAT2 ARHGAP30 JUND CNBP RNASEK WDR1 MARCKS ARPC4 LSM10 SERP1 ICAM3 IFI16 PCGF5 TM2D3 GNB1 PAPOLA DENND3 BCL6 SLC2A3 HLA-F RPS6KA1 PPP4R2 CHD1 PWWP2A UGP2 MKNK1 NRBF2 TNFAIP6 SF1 SULT1B1 RNF145 RAB5A NUP153 TSPO EIF4EBP2 EP300 PFKFB3 ELOVL5 CSF2RB DDX5 PELI2 MAN1A1 XAF1 ZC3H4 CCL4 ACAP1 PIAS1 RUFY1 TWF2 VCL TRABD IL6R PTTG1IP FAM53C GBP4 SPOPL HNRNPUL2 FGR NPC2 GOLPH3 DECR1 RIN3 PIK3CA NDUFS2 KLHL2 RPS6 CALM1 PAPOLG S100A11 PGK1 ADAM17 MAP3K1 CANT1 SSH1 FOLR3 FGD4 CCDC47 LSP1 OAS2 ST3GAL2 PATL1 NFATC3 IL1R2 ARHGEF40 TMEM71 RPL36AL DNAJA1 SPATA13 SMCHD1 BID FAM120A STAT3 PPP1CC WDFY3 CREB1 ZNF710 CORO7 SLC11A1 SQSTM1 ATM ARHGAP26 CD93 STK40 KIF13A DUSP6 LAPTM5 OGFR TCF25 RNF146 TMEM154 GPR160 ANKRD28 TOP1 ELF2 GLTP LILRA5 ZEB2 IL2RG ALOX5AP MSRA EPN1 PRP4K RAB8A ZNF641 CAST AP1S2 NCOR1 COQ7 NR4A2 SGTB EIF1B SHOC2 SNAP23 FBXO38 GNAI2 SLC25A37 HCLS1 MGRN1 MACROH2A1 SEMA4B ZNF445 ENSA ADAR CLIP1 HMGB1 G3BP2 SLC12A6 SH3BP2 PSD4 UBE2D1 SNX11 LIMD2 CDC42EP2 SAMSN1 IL17RA BRAF GGA1 TMSB4X ATG2A RNPEPL1 CREG1 BIN2 U2AF1 DHX9 HADHA DYRK1A SIRPA ZNF429 NFE2 CDC42SE2 PLP2 YTHDC1 PRMT2 RHBDF2 LRFN1 MLF2 MAPK14 GBA1 HMGCR PPTC7 TRIM69 DENR ARFIP1 SERTAD2 EVI2B SKIL UBE2R2 CYRIB GGNBP2 RELL1 RTN4 PACS1 RPL29 LITAF ARID3B RP2 NAA50 TPST2 PITPNA OAS3 HNRNPA2B1 RILPL2 CTSA INPP5D IRS2 STX4 CUX1 ARFGAP3 GAPVD1 LTN1 RAB10 CSF1 RASSF3 LAP3 ADIPOR1 CDC42EP3 S100A6 CDA TNFSF10 GDE1 RNF166 CLN3 RASSF2 CTSS ATXN7L3 AMPD2 CSK MAPK3 PNPLA8 SECTM1 EZH1 ACTR2 TM9SF3 MAP7D1 WIPI2 FES GMFG ZNFX1 DCAF12 TLR2 FURIN HERC5 SLC24A4 PIK3CG RAB7A MAP1LC3B OPRL1 KDM3A FHL3 CPSF7 LILRB3 MBD2 CD274 IRF9 CTNNB1 RNF31 PSTPIP2 MANSC1 ACTR3 CSDE1 AKAP10 CNDP2 RELB TRIOBP PTPRJ ATP11B SIGLEC5 FAM8A1 TGFB1 CORO1A RNF167 FCGR3A S100A9 FAM193A PTGS2 MAP4K4 HEXIM1 ZFYVE16 JDP2 ZNF652 CHD8 LDHA IL13RA1 FOXN2 PCM1 ARHGEF1 SERF2 PAK1 AVL9 GNS SH3BGRL3 FOSB RPL37 UBE2M PAIP2 B3GNT2 TREML2 KLHL24 PPM1F SIAH2 DRAP1 UBC NFIL3 GAS7 KBTBD2 MIA3 DHRS12 DEGS1 DDX60 BLOC1S2 SENP7 RALY FERMT3 SENP6 RIOK3 RAB11A ARID1B EXOC7 TNFSF14 TAF7 RELT OAZ1 DBNL DGAT2 BMX QPCT VPS35 LAMP2 PTPN12 NACA XKR8 SPAG9 CYBRD1 NUDT5 EDEM3 SNAP29 ZFP36L1 ZBP1 KRT23 REM2 STEAP4 IL1B APC FMNL1 FHIP2A PCBP2 DUSP1 GIT2 GALNT3 NOD2 SEC11A MSL2 PAK2 PFDN5 FLOT1 CTDSP1 CDK14 TESC PYCARD PSMA4 GLUL ARPC2 TMEM140 GNG5 FBXO9 CPD LRCH4 SULF2 ARF1 CGGBP1 OSBPL2 SP110 RIGI IRF1 CHURC1 ARG1 AGTPBP1 FCGR3B CDK13 C1GALT1 PAN3 OASL SYNE1 ANKRD11 LYZ TUBA4A RPL9 SLC43A2 TNFAIP2 LYL1 PARP8 GSK3B FKBP8 RABGEF1 EIF4A2 RPS3A PLEKHA2 P2RY14 ZNG1E NDUFB4 NAB1 NEDD8 PPP1R15B DGKD HNRNPUL1 KCNJ2 TET2 FLNA SUMO2 LRP10 PSAP APOL6 RPL18 ASAP1 HNRNPH2 SEMA4A FNDC3B RAB43 NR1H2 HMGN2 PCMTD1 ZNF787 NAPA FLOT2 ROCK1 AMD1 STAG2 DONSON NIPBL MXD1 CALM2 NMI SUPT4H1 SCARF1 BTNL8 C18orf32 IQGAP2 ANAPC13 VAMP2 YPEL5 PJA2 CEBPB AHCYL1 CAPZB CCNI SDHB SUN2 CASC3 SLC25A44 ALPL RAB11FIP4 NARF IL1RN WLS RALGPS2 MBOAT7 GOLGA7 TLR6 TP53I11 KIF5B FCHO2 CBL CDS2 IMPDH1 N4BP2L2 THAP5 GRK6 PARK7 TNFSF13B PRKACA SCNM1 CRK GSK3A TMCC3 TCP11L2 AKIRIN1 MKLN1 MED11 CHSY1 VCPIP1 H3-3A KARS1 MAP1LC3A MPZL3 UBE2D2 PAFAH1B2 TCIRG1 PPM1M LCP2 DOCK5 RERE TLR1 EFHD2 RPS11 RBPJ HNRNPH3 PML POLD4 EHBP1L1 OSM FOXO3 SERPING1 LPCAT1 BCLAF1 PLEKHG3 VPS4B SLC39A1 HOMER3 PARP10 ZFC3H1 ANKRD13A ATF7IP SMG7 IFIT1 TMBIM4 WAC ATP6V1E1 CYSLTR1 PRAM1 ROPN1L AP2A1 VASP JAK2 TAGAP ELF1 TADA2B PPP1CA MAP3K8 NFKB2 CTDSP2 RPS29 TRAPPC5 NECAP1 RAP1B XRCC5 NAGK HDAC5 NLRP12 FOS PGAM1 TPT1 CHMP5 MID1IP1 RRP12 CD55 FOXP1 PRKCSH KLF7 LRRC25 RPL21 NEK7 RCSD1 NCOA2 BIRC6 IGSF6 CASP1 NUCB1 SRF KRAS PPP1R3B PI3 EEF1D TYMP RPAP3 HERC4 SERPINB9 IQSEC1 GNB2 RBM47 IL16 KIDINS220 MED25 SLK IER5 RRAGC SMARCD2 HDAC7 DDX3Y AFF1 NSMAF RHOA RTN3 MLX CIC LST1 ORM1 REPS2 CEP63 ATP6V1C1 ZNF24 ARHGDIB SRGN STX3 RAB24 ZFAND3 CLTA UBL5 RCBTB2 PSME3IP1 PREX1 ADRM1 RGS3 RGS2 ZNF281 MED13 FLI1 PLEKHM1 IKZF1 GPSM3 MAML2 PNPT1 TADA3 TP53INP1 FXYD5 TSC22D3 KIAA0232 CST7 PDZD8 FKBP5 EGLN1 NCOA1 RIPK2 RNASEL NBR1 ARID3A TRIM22 MNT STAT6 PKN1 ZNF276 IVNS1ABP PIP4K2A ARID1A TRIM25 CSAD CXCR1 BCL2L11 RPS18 EEF1A1 NLRC5 COPB1 MAP3K2 SUDS3 MARK3 PIK3CD ARHGEF2 UNC13D NAMPT RPS14 LBR TSEN34 DSE SCYL2 AGPAT2 FBXO11 TFG TXNIP NINJ1 RAD21 SNX20 GATAD2A EIF5 ARL8A NPEPPS ST3GAL4 RBM23 PPP1R15A PNPLA2 RAP2C EXOC3 TIMP2 RPL23 ARPC5 JUNB MAP3K11 EIF1 RNF111 RAPGEF2 SEL1L UBE2W CPEB2 LPCAT3 EIF3D PTPN2 TUBA1B BAZ1A PRMT2IP RASSF5 IFI35 GCC2 HPCAL1 ITGB2 PPM1B SAMHD1 CYP4F3 HECW2 FAM13B ID2 RSBN1 CHMP2B CD46 EMD DEF8 GBP1 FBRS GPBP1 PPP3CA TLE4 KDM6A CEACAM4 FCN1 TSC22D4 RPL34 SLC12A9 CDC42 IFITM1 MDM4 ABCA1 NUP98 SIGLEC14 BRWD3 CD300A RABEP1 ETF1 ATP6V0B PLK3 GIMAP2 MAPKAPK2 OSBPL1A JUN DNAJB6 SLC45A4 RPL13A TM9SF2 TOR1AIP2 CWC15 TSPAN2 BAZ2B TOLLIP PIK3AP1 FOXN3 METRNL VPS8 POLR2C FUT7 C5AR1 PICALM OAS1 MBOAT1 SAMD9L IFIT3 LPCAT2 USP32 XPO1 AKAP8L HLA-E CCNL1 MTX1 NPL HSH2D PAM LYSMD2 THRAP3 PSMB1 SH2B3 QSOX1 SET SECISBP2 CELF1 CTBS MLKL TRIM21 TAF13 OSBPL11 KPNB1 ZNF217 PPP2R5C NOTCH1 SRSF3 C6orf62 CSTA BTG1 TOB1 MYL6 KLHL5 LPP MAN1A2 RAB21 RAB2A LMAN2 LPIN2 JOSD1 FAM111A MEGF9 DYSF UBB RYBP ARF5 FAU CSNK1D PBX2 CAPG THOC5 ABHD2 DNAJC8 SRRM2 AFTPH RAPGEF1 FPR1 CASP4 MAP2K7 PDXK DOK3 EXOC6 ACIN1 TRIM8 ZBTB7B RNF24 ST8SIA4 CHST11 ITCH PCNP REC8 ITSN2 HIVEP1 TFDP1 SIPA1 TGFA ITPKB HNRNPK ACTN4 PDLIM2 RRAGD SLC44A2 THAP6 DAZAP2 IFI6 LGALS9 SMG1 GATAD2B BCAP31 RNF44 MARCKSL1 FAM91A1 EGLN2 RICTOR PSIP1 IFI44 SMNDC1 IL10RB WWC3 HLA-C DPH3 NFE2L2 TAPBP SP3 CBX3 OXSR1 DOCK4 LCP1 SRSF5 ABCA7 MNDA MED13L TPM3 MSRB2 PLXNC1 USF2 BCORL1 ASH1L LIN7A CLEC2B TAF1D RGL2 RAP1GAP2 SH3GLB1 STX6 PTPN6 RER1 ITM2B OTUD5 JMJD1C PTK2B ZKSCAN1 MIER1 MLLT1 GAPT STK4 IFITM2 NFXL1 VNN2 PLEKHB2 GAA IL6ST RBL2 SLU7 ZMYM2 CSGALNACT2 BTK PRKAR2A ITGA5 RSAD2 TTLL3 STK38L PPT1 ACTG1 UBE2B ECE1 TMF1 CHD4 CHD2 PRR13 ING3 RNF169 RPS26 APPL2 SEC14L1 PTBP1 ARID5A HIVEP2 NHSL2 BRD2 CHPT1 ARHGDIA ATXN7 UBA52 KDM3B CLEC4D PPP1R9B ANPEP TRIM38 SF3A1 ZNF467 NUP50 NCOA6 FAM89B CNTNAP3 CLK3 DTX3L HDAC4 RB1CC1 RXRA HAPSTR1 TRA2A PSMD13 CSNK1A1 VAPA KDM5C DDIT3 RPS15A SSR2 REL CDC123 MEF2D ARID4A EIF2AK2 CHMP4B DCAF11 ORAI2 CLPTM1 LY6E SOX6 ARRDC3 MED28 RNF141 ZFP91 FBXW7 TBC1D10B SNX18 HLA-A SRI HCK MSL3 NEDD9 JARID2 SELL RAB35 ETS1 ANP32A PHF21A TMOD3 PRDM1 PXN VAMP5 TSPAN14 COL18A1 PDCD10 KIAA0319L MVP RNF144B ATP6V1G1 RPL41 IDI1 DMXL2 FNDC3A MSN VAV1 PTPRC NCLN IGF2R YWHAZ TBKBP1 RNF138 MAST3 TMEM123 FRY NOSIP EIF4A1 RAC1 ASAH1 TRIM39 NF1 IRF2 ITGAL ADNP YWHAH KLF2 SNX6 LPGAT1 CTDNEP1 PPP2R5A DIAPH1 RAB37 ARAP1 VPS37B SSU72 CAP1 PRKDC YME1L1 KLF13 KDM5B RPL28 GLIPR2 PSMD4 SP1 AKNA RBM43 APOBEC3G PTAFR MMP9 TACC1 SIGLEC9 PPIF TRAFD1 HM13 CEP350 ANXA1 TNFRSF1A HADHB MX2 EHD4 RGS14 SDHC PARP14 CYLD ABHD3 ZNF592 PLEC RAB14 ARLN SPAST EPS15 MT2A FGD3 CCDC28A DNAJB1 ERAP2 TUG1 ROCK2 TPM4 C9orf72 UBE2J1 CYTH1 S100A12 PIM2 PSMB3 MBNL1 CNOT3 SLTM ZC3H7A CDC26 STX7 CPSF2 PDK3 TOM1 TNFRSF9 TLK1 PHF3 ATP6V0A1 GNAQ YPEL3 SAMD9 F2RL1 PFN1 GAPDH SRP14 COX8A ZMAT2 FFAR2 GMCL1 C1orf56 CLIC1 ELF4 YIPF3 WARS1 SLC31A2 NHS GCA RAB11FIP1 SPG21 GDI2 NFAM1 BUD31 CD44 RAB32 ZFP36 ANKFY1 CRLF3 TYROBP IFNAR1 SLC38A2 STK17B TREM1 SLC20A1 TAF12 ERGIC1 PPP6R1 LTB4R PRKAR1A SVIL DNAJB14 LSM14A SLC6A6 SIRPB1 EIF2S3 RASA4 NIN ARRB2 DCP2 NFKBIZ CXCR4 RNF19B DNAJC3 KCMF1 STAT5B PLEK EPSTI1 NDRG1 FAR2 TBCC SOCS3 CTCF OSTM1 HINT1 TOX4 NOP10 CCNG2 TOP3A COPB2 ZC3H6 STX11 CEBPA CCNDBP1 SDF2 MLLT6 PHC3 SNN PRKD2 PPP1R10 ACAA1 ABI1 SLA MAP2K3 TAP2 CDV3 RHOB PPP4C BANP PSEN1 MAPK1 PLXDC2 C1orf162 MS4A6A MAEA FCGR2A UQCRB PSMB9 IDS CAPZA2 SH2D3C TMEM11 RRBP1 KCTD12 UBXN2B GSTK1 SLC40A1 CD74 HP CCT5 RHOG CCDC88B STK24 HNRNPA3 TFE3 CDK12 TRPC4AP MORC3 MAX CTSD CCND3 ABR FTL MEF2A TRIM56 GLYR1 EGR3 PPP2CA UPF2 ULK1 UBE2D3 CUL3 CTSB ZFR FEM1C PHACTR1 B2M ARK2N POR STK10 TNKS2 NHERF1 SP140 SPTLC1 NUB1 PHIP AURKAIP1 TKT RARA IFIT5 ARF3 SLC25A28 TMEM184B NT5C2 STAG1 RALBP1 HBP1 CD63 CARS2 GMIP CAMKK2 WAS TMEM43 DOCK11 VAMP3 VPS26A CRISPLD2 TMEM59 H3-3B CREBBP SHISA5 UBE2S DNTTIP1 MYO1F ARL5B SORL1 CMIP ZDHHC5 SEMA4D LASP1 XRN2 BMP2K WIPI1 ZC3HAV1 TATDN3 GALNT7 PDAP1 JAK1 SPG11 PPIG TSC22D2 PNRC1 PRKCB HDLBP POLR2J PHC2 KLF6 OAZ2 MGAT1 SLC22A4 RIT1 CDK11B VEZF1 RPS16 AIM2 PPP1CB TXN HNRNPU KLHL28 PSMA3 CAMK2G SLC19A1 CEACAM3 PDE7A GYG1 ARPC1B SH2B2 TMEM91 TES STK38 AZIN1 G0S2 POLR2J3 DAPP1 USP7 KIAA0040 EIF4E3 TDRD7 RPS9 DAPK2 DYNC1LI1 DENND5A ARFGEF1 YWHAB FAM120AOS CTBP2 DDX60L SIK3 PILRA UBR5 MAPRE1 ETV3 TRMT112 MARK2 GRIPAP1 UBL3 HLA-B ARHGAP25 IFIT2 MIB1 PTPN22 ABHD5 ZNF687 RAP1A PSME1 PLAUR SMURF2 STAT1 MCL1 HK3 AKIRIN2 MSL1 HERC2 TAGLN2 NFAT5 SNX10 RHOQ PPFIA1 UBR2 KDM4B BACH1 ILK CBFA2T3 NDE1 BPTF EEF2 NDFIP1 WDR26 PDCD4 FOSL2 SOD2 ANXA5 DGCR2 FPR2 IPMK FGL2 FBXO33 PAM16 HMGB2 GAB2 SEPHS2 IER2 TLK2 SERBP1 PCYT1A DAXX TBL1X BTN3A2 NSUN6 AQP9 PTGER4 ANKRD17 MYO9B MICAL2 DHX40 ASPH RPL19 GNAI3 GIGYF2 ARID4B SP100 TBC1D14 PHF20 PGS1 NSD1 UBE4B LRRC4 TBC1D10C RBM39 CD14 ZFX MTMR10 NUP214 KRCC1 PSME2 ATP6V1A SIAH1 NADK RPS19BP1 PSTPIP1 SNX3 IFITM3 KREMEN1 ZYX TRIM5 RFX2 PDE4B ADAMTSL4 PHF11 CPEB4 TRAPPC1 SDCBP SLCO3A1 DEDD2 SLC15A3 MGAT4A PGM1 PDCD6IP IRAG1 ATP2A3 DUSP18 CFLAR PDCD6 BNIP3L ERICH1 TMUB2 TGFBR2 ARHGAP4 WNK1 BNIP2 STARD3NL RPL39 GRN LTB HAUS4 UPP1 PARP9 ISG20 SLC25A3 CTSZ PPP3R1 NR3C1 PLSCR1 ACTN1 C19orf38 PRRG4 ACOX1 RAD23B LYN CKAP4 MAT2B HRH2 TBC1D15 PURB PPP2R2A ACSL1 HS1BP3 BLOC1S1 AP1G1 PSMC1 ASB8 RIF1 TMCC1 PDLIM7 SSNA1 MTF1 RAB4B UBXN7 CUL4B QKI CD164 GALK1 ELL TMEM167B SOAT1 INTS6 LTBR EMP3 GNG7 RNF10 ZNF207 GBP2 YY1 CHMP1B HIP1 CARD8 OST4 DEK RAB27A CIRBP CCPG1 FRAT2 PGAP6 FCGR1A SERINC3 AGFG1 SYF2 PYGL TMSB10 SUB1 FAM174A MCTP2 BCL10 TTLL4 CDC42SE1 FMR1 CPPED1 ARF6 MYL12B PRDM2 ISG15 EIF4H SASH3 ZC3H18 IFI30 RALB PPP1R12B LRRK2 RNF149 F11R RAB8B CTDP1 TMX4 BRI3 HVCN1 FBXO6 ADM EMB S1PR4 DDX21 BIRC2 RABGAP1L TRIB1 STAM2 B9D2 NFKB1 ENTPD1 KCNE3 RGS19 ZCCHC2 CEP170 DHRS9 ZNF3 B3GNT8 NFKBIA HSBP1 TPRG1L SAT1 FRAT1 TAX1BP1 CMTM6 FNIP1 MGAM WTAP GK OSTF1 UBE2L6 DDX3X STXBP2 EFR3A AKAP13 ANKRD12 PPP6R2 ZBTB7A NFKBID PACSIN2 SSR1 UBXN1 CYFIP2 LRRFIP1 SF3B2 EIF4G2 MYL12A CAB39 CCR1 PHF20L1 ZFYVE1 RBCK1 KDM2A INO80D CXCL16 AFF4 PKN2 IFNGR2 GLT1D1 PLEKHO2 YIPF4 IQGAP1 CSRNP1 TMBIM1 ME2 IWS1 SGK1 ATP2B4 MCOLN1 CMPK2 RAB22A EHD1 HELZ MECP2 HNRNPL EXOC8 MTMR3 TMEM127 KIF1B IL1RAP TLE3 TNFRSF1B GNB4 HSPA9 COMMD6 CDC50A TAB2 ETS2 FAM177A1 ANKRD13D ITPK1 GUK1 TIFA SRPK1 BRD4 TAF10 GMPR2 CELF2 CYBB THAP1 MKRN1 ARHGAP9 TOPORS TLR5 ARL11 BTG2 SSH2 BSG TMEM33 NPTN ZFTRAF1 UBE2H SPEN LATS2 APOBEC3A HIPK1 CYB5R4 HNRNPC MICAL1 PRPF40A UBTF GNAS IFIH1 UTRN CREB5 DDX6 PLCG2 PIM3 WASF2 GRB2 PPP1R12A SKI SYK TLR8 TRIP12 IKBIP RPS6KA5 NDEL1 TANK GPBP1L1 NBN ETV6 WIPF2 APBB1IP ARHGAP1 DENND4A E2F3 NBEAL2 MBOAT2 PTPRE HLX ANXA11 ATF6B MORF4L2 GIMAP4 TRAF3 USP22 PRKCD CTNNA1 AHCTF1 HSPBAP1 SETX ABCG1 WWP2 BST2 AGTRAP PRCP NCF1 FNBP1 ATF2 BZW1 RAC2 CD300LF OS9 MYD88 TNRC18 LAMP1 VAV3 ATP7A APOL1 POLR2A PSMB10 LILRA2 CDKN1B KLHL21 PCBP1 PLCB2 MBD6 CD37 RAB1B CYTIP COQ10B TP53INP2 ATP6V0D1 SPI1 GFM1 CEACAM1 KDM6B RSBN1L DNAJA2 PTP4A2 BASP1 RALGAPA2 CHMP2A EIF4B NUDT4 CRTC2 SAMD4B DNAJC5 FKBP1A UBE2Q1 DIP2B CIRSR IGF1R EXTL3 SERPINB1 UQCR11 CCDC69 MAP3K3 TSG101 BICD2 ZFAND6 TAOK1 DEF6 CSNK1G2 GSTO1 CALM3 N4BP1 POGZ XPO6 IL18RAP PSMB8 FTH1 RNF38 WSB1 CSGALNACT1 RAB1A LIMK2 IFRD1 RNF11 NDUFB3 SRPK2 TNIP1 NDUFB6 RSU1 ACAP2 RAB5C RPS6KA3 ZNF292 P2RY13 NACC2 MEFV CSTB MX1 MFNG NQO2 GBP5 RBMS1 FBXL20 NUAK2 HNRNPF SBNO2 CD2BP2 TBL1XR1 CAT CFL1 PGLYRP1 SMAP2 SETD5 METTL9 ARL3 TOR1B CHIC2 NCF4 KIAA0513 BCKDK TLR4 H6PD PHOSPHO1 HMGN4 MBP PPP1R11 USP25 CD177 RNF13 ADD1 ATG3 PPM1A RLIM ALDOA ATP6V0E1 WBP2 TMEM164 KCNJ15 PABPC1 ANKHD1 SLC16A3 TRAF3IP3 KLHL8 TUBA1A ARHGAP27 GTF2I ZDHHC17 ARPC3 HIF1A RBM4 SAFB2 APOL2 HSPA1A RPL17 PAFAH1B1 PSENEN MAFF TRANK1 TNFAIP8 RFX1 PIK3R5 INPP4A PRDX5 ZNF200 ATP11A GABARAPL1 REEP5 SNRK TAOK3 NTNG2 MTPN BTN3A1 AATF CEBPD PRELID1 UBN1 RCOR1 PROK2 ADD3 TMBIM6 TLR10 CMTM2 CHST15 SRSF9 RNF213 ATP6V1B2 EPB41 NCF2 COX6A1 PIM1 EIF4E FAS AP2B1 STXBP5 COX4I1 CYBA GADD45A DYNLT1 OSBPL8 KDM5A PARP12 KLF3 UBAP1 APH1B PLEKHO1 ZSWIM6 BECN1 VIM BCL3 GABARAP B4GALT5 THBD ZBED11 ATP6V0C GTF2A1 CAPZA1 USP3 TNRC6B HECA PXK LMTK1 CNPY3
